Source: Rummagene, which extracts columns of genes from supplementary tables. Genes are given as human symbols even where the study used another organism, and not in the table's order.

Genes (466): ABHD10, ABHD11, ACAA2, ACAD9, ACADM, ACADVL, ACAT1, ACO2, ACOT13, ACTG1, ACTN4, AFG3L2, AGK, AIFM1, AK2, AK3, AK4, ALDOA, ALYREF, ANP32B, ANXA2, APOO, ARHGDIA, ARL8B, ARMC10, ASPRV1, ATAD1, ATAD3A, ATAD3B, ATP5F1A, ATP5F1B, ATP5F1C, ATP5F1D, ATP5F1E, ATP5IF1, ATP5ME, ATP5MF, ATP5MG, ATP5MK, ATP5PB, ATP5PD, ATP5PO, AZGP1, BAK1, BCAP31, BCL2L11, BLMH, BPHL, BRI3BP, BSG, C1QBP, CALM1, CALR, CALU, CANX, CASP14, CCDC90B, CDC42, CFL1, CHCHD2, CHCHD3, CHCHD6, CISD1, CKAP4, CKMT1A, CLPP, CMC1, COA1, COA3, COA7, COQ7, COQ9, COX20, COX4I1, COX5A, COX5B, COX6B1, COX6C, COX7A2, COX7A2L, COX7B, COX8A, COXFA4, CRYZ, CS, CSTA, CYB5B, CYB5R1, CYB5R3, CYC1, DCD, DCXR, DIABLO, DLD, DLST, DMAC2L, DNAJC19, DSC1, DSG1, DSP, DTYMK, ECH1, ECHS1, ECI1, ECSIT, EEF1A1, EEF1B2, EEF1D, ENO1, ERP29, ETFA, ETFB, EVL, EXD2, FABP5, FAHD1, FAM162A, FH, FKBP3, FNDC3A, GADD45GIP1, GAPDH, GGH, GHITM, GLRX5, GLS, GNG5, GOT2, GPD2, GRPEL1, GSTK1, GUK1, H2AZ2, H2BC12, H4C15, HADH, HADHA, HADHB, HAGH, HAL, HCCS, HDDC2, HDHD5, HEXB, HIBADH, HIGD1A, HINT2, HMGB1, HMGN1, HNRNPA1L2, HNRNPU, HPRT1, HSD17B10, HSP90B1, HSPA1A, HSPA5, HSPA6, HSPA8, HSPA9, HSPD1, HSPE1, HTRA2, IDE, IDH2, IDH3A, IDH3B, IMMT, IVD, JUP, KPRP, KRTAP11-1, L3MBTL3, LDHB, LETM1, LGALS3BP, LMNA, LOC102724023, LONP1, LRPPRC, LRRC59, MARCKS, MARCKSL1, MCU, MCUR1, MDH2, MESD, MGARP, MIMS1, MISO1, MIX23, MMAB, MPC1, MPC2, MRPL1, MRPL11, MRPL12, MRPL13, MRPL17, MRPL19, MRPL20, MRPL22, MRPL27, MRPL28, MRPL30, MRPL40, MRPL41, MRPL43, MRPL46, MRPL47, MRPL48, MRPL49, MRPL53, MRPL9, MRPS15, MRPS17, MRPS22, MRPS23, MRPS26, MRPS27, MRPS28, MRPS31, MRPS6, MRPS7, MRRF, MT-ATP6, MT-CO1, MT-CO2, MT-ND1, MT-ND2, MTFP1, MTHFD2, MTHFS, MTX1, MTX2, MTX3, MYH9, NAXE, NDUFA1, NDUFA10, NDUFA11, NDUFA12, NDUFA13, NDUFA2, NDUFA3, NDUFA5, NDUFA6, NDUFA7, NDUFA8, NDUFA9, NDUFAB1, NDUFAF1, NDUFAF2, NDUFAF3, NDUFAF4, NDUFB1, NDUFB10, NDUFB11, NDUFB3, NDUFB4, NDUFB5, NDUFB6, NDUFB7, NDUFB8, NDUFB9, NDUFC2, NDUFS1, NDUFS2, NDUFS3, NDUFS4, NDUFS5, NDUFS6, NDUFS7, NDUFS8, NDUFV1, NDUFV2, NDUFV3, NFU1, NIPSNAP1, NIPSNAP2, NIPSNAP3A, NME1, NME1-NME2, NME3, NME6, NNT, NOLC1, NUDT19, OCIAD1, OCIAD2, OPA1, OXCT1, P4HB, PAM16, PARK7, PARL, PCK2, PCMT1, PCNT, PDCD5, PDHB, PDHX, PDIA3, PDIA6, PET100, PFN1, PGAM5, PGK1, PGRMC1, PHB1, PHB2, PIP, PIP4K2A, PKM, PKP1, PLEC, PLGRKT, PLPBP, PNKD, PNP, POLDIP2, PPA2, PPIB, PPIF, PRDX2, PRDX3, PRDX4, PRDX5, PRRC2A, PRSS3, PSMA7, PSMB4, PTGES2, RAB10, RAB11A, RAB14, RAB1A, RAB21, RAB2A, RAB2B, RAB35, RAB5A, RAB5B, RAB5C, RAB6B, RAB7A, RAB8A, RAC1, RALA, RAP1B, RBM25, RCN1, RDH13, RIDA, RMND1, ROMO1, RPL12, RPLP0, RPLP2, RPS19, RTN3, SARS2, SBSN, SCO1, SCO2, SCP2, SDHA, SDHAF1, SDHB, SDHC, SEC11A, SERBP1, SERPINH1, SFN, SFXN1, SFXN3, SFXN4, SFXN5, SHMT2, SHROOM3, SLC25A1, SLC25A10, SLC25A11, SLC25A12, SLC25A13, SLC25A14, SLC25A18, SLC25A19, SLC25A20, SLC25A21, SLC25A24, SLC25A25, SLC25A3, SLC25A4, SLC25A5, SLC25A6, SLC3A2, SLIRP, SMIM12, SOD2, SPG7, SPR, SPRYD4, SSBP1, SSR1, STOML2, STX12, STX3, SUCLA2, SUCLG1, SUCLG2, TAF4, TFAM, TGM3, TIMCC, TIMM13, TIMM21, TIMM22, TIMM23, TIMM29, TIMM44, TIMM50, TIMM9, TIMMDC1, TMED10, TMED9, TMEM126A, TMEM126B, TMEM160, TMEM256, TMEM65, TMEM70, TOMM20, TOMM40, TOMM5, TOMM70, TPI1, TPT1, TRAP1, TRMT10C, TTC19, TUFM, TXNDC12, TXNDC5, TXNRD2, UBA52, UBE2N, UQCC1, UQCC2, UQCR10, UQCR11, UQCRB, UQCRC1, UQCRC2, UQCRFS1, UQCRQ, UTS2, VAPB, VDAC1, VDAC2, VDAC3, XRCC5, YBEY, YME1L1, YWHAB, YWHAE, YWHAZ
Column: supp_E17-03-0195v1_mc-E17-03-0195-s03.xlsx-ANT1_low-Gene_symbol
Caption: Supplemental Materials

Genes (165): ABCB7, ABCD3, ACAD9, ACADVL, ACOT1, ACSL1, ACTG1, ADPGK, AFG3L2, AGK, AGPS, AIFM1, ALDH1B1, ALDH1L2, ALDH2, ALDH3A2, ALDH5A1, ALDH9A1, AP2M1, ATAD3A, ATAD3B, ATP5F1A, ATP5F1B, BCS1L, CDK5RAP3, CKAP4, CNP, COQ8A, COQ8B, COX4I1, CPT2, CPVL, CS, DARS1, DARS2, DCD, DDOST, DHX16, DLAT, DLD, DLST, DNAJC11, EARS2, ECSIT, EEF1A1, EEF1G, EHD4, EIF2S2, ENO1, EXD2, FAF2, FAM162A, FAR1, FDXR, FECH, FKBP8, FOXRED1, GHITM, GK2, GLUD1, GNPAT, GPD2, H2BC12, HADHA, HADHB, HARS2, HSDL2, HSPA1A, HSPA8, HSPA9, HSPD1, IDH2, IMMT, LACTB, LAP3, LGALS3BP, MEAK7, METTL17, MGAT2, MICU1, MICU3, MMP26, MRM3, MRPL37, MRPS27, MRPS30, MT-CO1, MT-ND4, MT-ND5, NARS2, NDUFAF4, NDUFS1, NDUFS2, NDUFV1, NDUFV3, NLN, NT5DC2, NUDT19, OAT, OCIAD2, OXCT1, PCK2, PCYOX1, PDE12, PDGFRB, PDHX, PDIA6, PDK3, PGS1, PHB1, PHB2, PKM, PMPCA, PMPCB, POR, PPOX, PRKAR2A, PTCD3, PTPN1, QRSL1, RAB8B, RCN2, RMDN3, RPL3, RPL4, RPN1, RTN4, RUVBL1, RUVBL2, SAMM50, SARS2, SDHA, SFXN1, SHMT2, SLC25A1, SLC25A12, SLC25A13, SLC25A23, SLC25A24, SLC25A25, SLC25A3, SLC25A4, SLC25A5, SLC25A6, SLC30A9, SQOR, STOML2, SUCLA2, SUCLG2, TDRKH, THNSL1, TMX3, TOMM70, TRIM4, TRMT10C, TUBA1B, TUBB2A, TUBB4B, TUFM, TXNRD2, UBA52, UQCRC1, UQCRC2, VDAC2, YME1L1
Column: supp_E17-03-0195v1_mc-E17-03-0195-s03.xlsx-ANT1_high-Gene_symbol
Caption: Supplemental Materials

Genes (600): ABCB10, ABCB7, ABCD3, ABHD10, ACAA2, ACAD9, ACADM, ACADSB, ACADVL, ACAT1, ACO2, ACOT13, ACTG1, ACTN1, ACTR1A, AFDN, AFG3L2, AGK, AGPS, AHCY, AIFM1, AK2, AK3, AK4, ALDH1B1, ALDH4A1, ALDH7A1, ANXA2, APOO, APOOL, ARF3, ARF4, ARL10, ARL2, ARL8B, ARMC10, ARPC4, ATAD1, ATAD3A, ATAD3B, ATP5F1A, ATP5F1B, ATP5F1C, ATP5F1D, ATP5IF1, ATP5ME, ATP5MF, ATP5MG, ATP5MJ, ATP5MK, ATP5PB, ATP5PD, ATP5PF, ATP5PO, ATP6V1B2, ATPAF2, BAX, BCS1L, BLK, BPHL, C1QBP, CALR, CANX, CAPZA1, CBR3, CCDC127, CCDC47, CCDC51, CCDC90B, CCT2, CDC42, CDK5RAP3, CFL1, CHCHD2, CHCHD3, CHCHD4, CHCHD6, CISD1, CKAP4, CKMT1A, CLPB, CLPX, CLUL1, CNP, COA1, COA3, COA6, COX11, COX19, COX20, COX4I1, COX5A, COX5B, COX6B1, COX6C, COX7A2, COX7A2L, COX7B, COX7C, COXFA4, CPT2, CPVL, CRYZ, CS, CSRP2, CWC25, CYB5A, CYB5R1, CYB5R3, CYC1, DAP3, DARS2, DCD, DDOST, DECR1, DGUOK, DHODH, DIABLO, DLAT, DLD, DLST, DMAC2, DMAC2L, DNAJB11, DNAJC11, DNAJC19, DNAJC30, DOCK8, DTYMK, DUT, ECH1, ECHS1, ECI1, ECSIT, EEF1A1, EEF1B2, EEF1D, EEF1G, EMC3, EML1, ENO1, EPX, ERAL1, ERLIN2, ERO1A, ERP29, ETFA, ETFB, ETFDH, EXD2, FAHD1, FAM162A, FECH, FH, FKBP3, FKBP8, FOXRED1, FRMD4A, FTH1, FXN, GABARAPL2, GADD45GIP1, GAPDH, GBP4, GCNT1, GGH, GHITM, GLIPR2, GLRX5, GLUD1, GNAS, GNB4, GOT2, GPD2, GRIPAP1, GRPEL1, GSR, GSTK1, H2BC12, H4C15, HADH, HADHA, HADHB, HAGH, HAX1, HCCS, HDHD5, HEXB, HIBADH, HIC2, HIGD1A, HINT2, HMGCL, HPRT1, HSD17B10, HSD17B12, HSP90AB1, HSPA1A, HSPA9, HSPD1, HSPE1, IDH2, IDH3B, IFT43, IMMT, ITPRID1, JADE1, JUP, KIAA1586, KMT2C, KPRP, KRT35, KRTAP10-3, KRTAP11-1, KRTAP13-1, KRTAP13-2, L2HGDH, LCN1, LDHA, LDHB, LETM1, LETMD1, LGALS3BP, LLGL2, LMAN2, LOC102724023, LRRC59, LYPLA1, LYPLAL1, MAPK1, MARCKSL1, MCCC2, MCU, MCUB, MCUR1, MDH2, ME2, MGME1, MGST3, MIMS1, MKLN1, MMAB, MPC1, MPC2, MRPL1, MRPL10, MRPL11, MRPL12, MRPL13, MRPL14, MRPL16, MRPL18, MRPL19, MRPL21, MRPL22, MRPL24, MRPL28, MRPL30, MRPL37, MRPL38, MRPL39, MRPL40, MRPL41, MRPL43, MRPL44, MRPL46, MRPL47, MRPL48, MRPL49, MRPL50, MRPL53, MRPL57, MRPL58, MRPL9, MRPS10, MRPS14, MRPS15, MRPS2, MRPS22, MRPS23, MRPS25, MRPS26, MRPS27, MRPS28, MRPS31, MRPS7, MSRB2, MT-ATP6, MT-CO2, MT-CO3, MT-ND5, MTCH1, MTCH2, MTFP1, MTHFD2, MTRES1, MTX1, MTX2, MYH7, MYL6, NADK2, NARS2, NAXE, NDUFA1, NDUFA10, NDUFA11, NDUFA12, NDUFA13, NDUFA2, NDUFA3, NDUFA5, NDUFA6, NDUFA7, NDUFA8, NDUFA9, NDUFAB1, NDUFAF1, NDUFAF2, NDUFAF3, NDUFAF4, NDUFB10, NDUFB11, NDUFB3, NDUFB4, NDUFB5, NDUFB6, NDUFB7, NDUFB8, NDUFB9, NDUFC2, NDUFS1, NDUFS2, NDUFS3, NDUFS4, NDUFS5, NDUFS6, NDUFS7, NDUFS8, NDUFV1, NDUFV2, NDUFV3, NIPSNAP1, NIPSNAP2, NME1, NME2, NNT, NR3C2, NRAS, NT5C3A, NTPCR, NUCB2, OAT, OBSCN, OCIAD1, OCIAD2, OPA1, OXA1L, OXCT1, P4HB, PAM16, PARK7, PCBP1, PCK2, PCMT1, PCYOX1, PDCD5, PDF, PDHA1, PDHB, PDIA3, PDIA6, PDK1, PDK3, PET100, PET117, PFDN2, PFN1, PGAM2, PGAM5, PGK1, PGRMC1, PHB1, PHB2, PKM, PLGRKT, PLPBP, PMPCA, POLG, PPA2, PPIB, PPIF, PRDX2, PRDX3, PRDX4, PRDX5, PRKAR2A, PRR12, PRSS3, PSAP, PSMA1, PSMA8, PSMB5, PTGES2, PTPMT1, PTRH2, PUS1, RAB10, RAB11A, RAB13, RAB14, RAB18, RAB19, RAB1A, RAB1B, RAB21, RAB22A, RAB23, RAB24, RAB2A, RAB2B, RAB35, RAB5A, RAB5B, RAB5C, RAB6A, RAB7A, RAB8A, RAB8B, RAB9B, RAC1, RAP1B, RARS2, RCN2, RDH13, RHOA, RMDN1, RMDN3, RMND1, RNF213, ROMO1, RPL10A, RPL11, RPL12, RPL13A, RPL17, RPL19, RPL21, RPL23A, RPL24, RPL26, RPL27, RPL27A, RPL28, RPL31, RPL7, RPL7A, RPLP0, RPLP1, RPLP2, RPN1, RPN2, RPS16, RPS19, RPS25, RPS3, RPS3A, RPS4X, RPS5, RPS7, RPSA, RRAS2, RSAD1, S100A8, SAMM50, SARS2, SBSN, SCO1, SCO2, SCP2, SDHA, SDHB, SDHC, SDHD, SDR39U1, SEC22B, SEC61B, SERBP1, SET, SFXN1, SFXN2, SFXN3, SFXN4, SH3TC1, SHMT2, SHROOM1, SLC25A1, SLC25A10, SLC25A11, SLC25A12, SLC25A13, SLC25A14, SLC25A15, SLC25A19, SLC25A20, SLC25A21, SLC25A22, SLC25A24, SLC25A25, SLC25A3, SLC25A32, SLC25A33, SLC25A4, SLC25A42, SLC25A5, SLC25A6, SOD2, SOX6, SPR, SPRYD4, SRP19, SRPRB, SSBP1, SSR1, ST13, STMN1, STOML2, STX7, SUCLA2, SUCLG1, SUCLG2, SYNCRIP, TACO1, TAMM41, TDRKH, TDRP, TFAM, TIMM13, TIMM17B, TIMM21, TIMM22, TIMM23, TIMM29, TIMM44, TIMM50, TIMM9, TIMMDC1, TMED10, TMED4, TMED9, TMEM11, TMEM126A, TMEM126B, TMEM143, TMEM256, TMEM65, TMEM70, TOMM20, TOMM22, TOMM40, TOMM5, TOMM70, TOR1AIP1, TPI1, TRAP1, TRMT10C, TSFM, TST, TTC19, TUBA1C, TUBB, TUBB4A, TUFM, TXN, TXNDC12, UBA52, UBE2V1, UQCC1, UQCC2, UQCR10, UQCRB, UQCRC1, UQCRC2, UQCRFS1, UQCRH, UQCRQ, VAPA, VDAC1, VDAC2, VDAC3, VIM, VSIG8, XYLT1, YBX1, YME1L1, YWHAB, YWHAE, YWHAQ, YWHAZ, ZDHHC7, ZNF596
Column: supp_E17-03-0195v1_mc-E17-03-0195-s03.xlsx-ANT2_low-Gene_symbol
Caption: Supplemental Materials

Genes (527): AARS2, ACAA2, ACAD9, ACADM, ACADSB, ACADVL, ACAT1, ACO2, ACOT13, ACTC1, ACTG1, ADA2, ADAM23, AFG3L2, AGK, AIFM1, AK4, ALDH1B1, ANXA1, APOO, ARF3, ARF4, ARL2, ARL8A, ARL8B, ASS1, ASZ1, ATAD1, ATAD3A, ATAD3B, ATP5F1A, ATP5F1B, ATP5F1C, ATP5F1D, ATP5F1E, ATP5ME, ATP5MF, ATP5MG, ATP5MK, ATP5PB, ATP5PD, ATP5PF, ATP5PO, BAK1, BCS1L, BEND4, BEST3, C1QBP, CALR, CANX, CCT3, CD38, CDC42, CDKL4, CHCHD1, CHCHD2, CHCHD3, CHD1L, CISD1, CKAP4, CLPB, CLPX, CMC1, COA1, COA3, COX11, COX15, COX20, COX4I1, COX5A, COX5B, COX6B1, COX6C, COX7A2, COX7A2L, COX7C, COX8A, COXFA4, CRISPLD1, CS, CSTA, CYB5R1, CYC1, CYLD, DAP3, DAXX, DCD, DCP1A, DCTD, DDRGK1, DEFB121, DHODH, DIABLO, DLST, DMAC2, DMAC2L, DNAH5, DNAJA1, DNAJA2, DNAJA3, DNAJB11, DNAJC19, DNPEP, DSG1, ECHS1, ECI1, ECSIT, EEF1A1, EIF4G3, ERMP1, ETFA, ETFB, EXD2, EXOG, FAM162A, FAM186A, FANCE, FIGNL1, FKBP8, FTHL17, GADD45GIP1, GHITM, GIMAP6, GLRX5, GNAS, GOLGA1, GOT2, GPD2, GRAMD1B, GRPEL1, GTPBP6, H2AZ2, H2BC12, H3-5, H4C15, HADHA, HADHB, HARS2, HAX1, HCCS, HDHD5, HIGD1A, HSD17B10, HSPA9, HSPD1, HSPE1, IDH3A, IDH3B, IMMT, ISOC2, ITGA7, KCNIP3, KIAA1586, KIF19, KIF21B, KPLCE, KPNB1, KPRP, KRAS, LAMB1, LETM1, LGALS3BP, LLGL2, LOC102724023, LRIF1, LRPPRC, LRRC59, MAPK1, MARCKSL1, MARK1, MCM8, MCRS1, MCU, MCUB, MDH2, MGST3, MIF, MIMS1, MIMS2, MIPEP, MISO1, MMAB, MMEL1, MPC1, MPC2, MPDZ, MPV17, MRPL10, MRPL11, MRPL12, MRPL13, MRPL14, MRPL15, MRPL16, MRPL17, MRPL18, MRPL19, MRPL20, MRPL21, MRPL22, MRPL23, MRPL24, MRPL27, MRPL28, MRPL3, MRPL30, MRPL33, MRPL37, MRPL38, MRPL39, MRPL40, MRPL41, MRPL43, MRPL45, MRPL46, MRPL47, MRPL48, MRPL49, MRPL50, MRPL51, MRPL53, MRPL55, MRPL57, MRPL58, MRPL9, MRPS10, MRPS11, MRPS12, MRPS14, MRPS15, MRPS16, MRPS17, MRPS18A, MRPS18B, MRPS2, MRPS21, MRPS22, MRPS23, MRPS24, MRPS25, MRPS26, MRPS27, MRPS28, MRPS31, MRPS33, MRPS34, MRPS35, MRPS5, MRPS6, MRPS7, MRPS9, MT-ATP6, MT-CO1, MT-CO2, MT-CO3, MT-CYB, MT-ND1, MT-ND2, MT-ND5, MTCH2, MTCL3, MTFP1, MTHFD2, MTX2, MTX3, MXRA7, MYH9, MYL12A, NAP1L1, NDUFA1, NDUFA10, NDUFA11, NDUFA12, NDUFA13, NDUFA2, NDUFA3, NDUFA5, NDUFA6, NDUFA7, NDUFA8, NDUFA9, NDUFAB1, NDUFAF1, NDUFAF2, NDUFAF3, NDUFAF4, NDUFB10, NDUFB11, NDUFB3, NDUFB4, NDUFB5, NDUFB6, NDUFB7, NDUFB8, NDUFB9, NDUFC2, NDUFS1, NDUFS2, NDUFS3, NDUFS4, NDUFS5, NDUFS6, NDUFS7, NDUFS8, NDUFV1, NDUFV2, NDUFV3, NIPSNAP1, NIPSNAP2, NME2, NNT, NRAS, NTPCR, OAT, OCIAD1, OCIAD2, OPA3, ORC3, OSBPL8, OXA1L, OXCT1, PAM16, PARL, PCDH15, PDHA1, PDHB, PET100, PGAM5, PGRMC1, PHB1, PHB2, PIK3CA, PLGRKT, PMAIP1, PNKD, POGZ, POMT2, PPIB, PPIF, PPP2CB, PRAMEF18, PRDX3, PRDX4, PRDX5, PRSS3, PSMD13, PTCD3, PTPMT1, PTRH2, RAB10, RAB11A, RAB13, RAB14, RAB18, RAB1A, RAB1B, RAB21, RAB22A, RAB23, RAB27A, RAB2A, RAB2B, RAB35, RAB5A, RAB6A, RAB7A, RAB8A, RAB9A, RAC1, RALA, RALB, RALGAPB, RAN, RAP1B, RAP2C, RCN2, RDH13, RHOA, RHOG, RHOT1, RHOT2, RMDN3, RMND1, RNF103, RPF2, RPL10, RPL11, RPL13, RPL13A, RPL14, RPL18, RPL18A, RPL19, RPL21, RPL24, RPL27, RPL27A, RPL32, RPL35A, RPL37A, RPL38, RPL7, RPL9, RPLP2, RPN1, RPS13, RPS15A, RPS16, RPS17, RPS18, RPS19, RPS23, RPS25, RPS6, RPS7, RPS9, S100A9, SAMM50, SARS2, SCO1, SCO2, SDHA, SDHB, SDHC, SDR39U1, SETD3, SFSWAP, SFXN1, SFXN2, SFXN3, SFXN4, SHMT2, SHROOM3, SKOR1, SLC25A1, SLC25A10, SLC25A11, SLC25A12, SLC25A13, SLC25A15, SLC25A18, SLC25A19, SLC25A20, SLC25A21, SLC25A24, SLC25A25, SLC25A3, SLC25A4, SLC25A5, SLC25A6, SLIRP, SMDT1, SNRPD3, SOD2, SPG7, SRGAP3, SSBP1, STOML2, SVOPL, SYNJ2BP, SYNM, TALDO1, TDG, TERF2IP, TFAM, TFAP2C, TIMM10, TIMM10B, TIMM13, TIMM17A, TIMM17B, TIMM21, TIMM22, TIMM23, TIMM29, TIMM50, TIMM8A, TIMM9, TIMMDC1, TMEM11, TMEM126A, TMEM126B, TMEM14C, TMEM160, TMEM256, TMEM65, TMEM70, TOMM20, TOMM22, TOMM40, TOMM5, TOMM70, TOP2A, TP73, TRIO, TRMT10A, TRMT10C, TTI2, TUBA1C, TUBB, TUFM, TXN2, UBA52, UQCC1, UQCC2, UQCR10, UQCRB, UQCRC1, UQCRC2, UQCRFS1, UQCRH, UQCRQ, VAPA, VCF1, VDAC1, VDAC2, VDAC3, VWA3A, WDR11, WDR18, WDR55, WWTR1, YBEY, YME1L1, ZBED5, ZNF608, ZSWIM8
Column: supp_E17-03-0195v1_mc-E17-03-0195-s03.xlsx-ANT2_high-Gene_symbol
Caption: Supplemental Materials

Genes (683): AARS2, AARSD1, ABCB10, ABHD10, ACAA2, ACAD9, ACADM, ACADSB, ACADVL, ACAT1, ACO2, ACOT1, ACOT13, ACOT9, ACTC1, ACTG1, ACTN4, ADCY10, ADCY3, AFDN, AFG3L2, AGK, AGO4, AIFM1, AK2, AK3, AK4, AKAP12, AKAP9, ALDH1A2, ALDH1B1, ALDH2, ALDH7A1, ALDOA, ANKFY1, ANKRD26, ANXA10, ANXA2, APMAP, APOO, ARF3, ARHGDIA, ARHGEF2, ARL2, ARL4A, ARMC10, ARMCX3, ATAD1, ATAD3A, ATAD3B, ATP1B3, ATP5F1A, ATP5F1B, ATP5F1C, ATP5F1D, ATP5F1E, ATP5IF1, ATP5ME, ATP5MF, ATP5MG, ATP5MJ, ATP5MK, ATP5PB, ATP5PD, ATP5PF, ATP5PO, ATP6V1G1, AZGP1, BAK1, BAX, BCKDHA, BCKDK, BORCS5, BPHL, C10orf90, C1QBP, CALM1, CALR, CALU, CANX, CCDC47, CCDC90B, CCNB3, CCT2, CCT5, CDC42, CDK5RAP3, CERKL, CFL1, CHCHD1, CHCHD2, CHCHD3, CHCHD4, CHCHD6, CHD5, CHIT1, CHMP6, CHPF, CHST9, CISD1, CISD2, CKAP4, CKB, CKMT1A, CLPB, CLPP, CLPX, CMC1, CNP, CNPY2, COA1, COA3, COA7, COMTD1, COQ5, COQ8A, COQ9, COX11, COX15, COX17, COX20, COX4I1, COX5A, COX5B, COX6A1, COX6B1, COX6C, COX7A2, COX7A2L, COX7C, COXFA4, CPOX, CPVL, CRYZ, CS, CSRP2, CYB5A, CYB5B, CYB5R1, CYB5R3, CYC1, DAP3, DCTD, DCXR, DDOST, DDRGK1, DDX4, DECR1, DHX8, DIABLO, DLAT, DLD, DLST, DMAC1, DMAC2, DMAC2L, DMBT1, DNAH11, DNAJA3, DNAJB11, DNAJC19, DNPEP, DUT, ECH1, ECHDC1, ECHS1, ECI1, ECI2, ECSIT, EEF1A1, EEF1B2, EEF1D, EEF1G, EIF5A, ENO1, ERAL1, ERH, ERP29, ERP44, ETFA, ETFB, ETFDH, EXD2, EXOG, EZR, FABP5, FAF2, FAHD1, FAHD2A, FAM162A, FAM227B, FECH, FH, FKBP3, FKBP8, FNDC11, FNDC3A, FRMD4A, FTH1, FTL, FXN, GADD45GIP1, GAPDH, GATB, GCDH, GCSH, GFM1, GHITM, GLRX5, GLS, GLUD1, GNAS, GNB1, GOLGA1, GOT2, GPD2, GRIPAP1, GRPEL1, GRSF1, GSTK1, H2AZ2, H2BC12, H3C15, H4C15, HADH, HADHA, HADHB, HAGH, HAX1, HCCS, HDHD5, HEBP1, HECW1, HEXB, HIBADH, HIGD1A, HIGD2A, HINT2, HMGA1, HMGB1, HMGCL, HMOX1, HNRNPAB, HNRNPD, HNRNPK, HORMAD1, HSD17B10, HSDL2, HSP90AB1, HSP90B1, HSPA1A, HSPA5, HSPA6, HSPA8, HSPA9, HSPD1, HSPE1, IDH2, IDH3A, IDH3B, IMMT, KDM5C, KHDRBS1, KIAA1191, KIF21B, KLHL31, KNCN, KRT18, KRTAP11-1, L2HGDH, LCN1, LDHB, LETM1, LGALS3BP, LMBR1L, LOC102724023, LRP4, LRRC59, MAML2, MANF, MAP1LC3A, MAPK1, MARCKS, MARCKSL1, MCCC2, MCU, MDH2, ME2, METTL15, MGARP, MGST3, MIMS1, MKRN3, MMAB, MPC1, MPC2, MPRIP, MRPL11, MRPL12, MRPL13, MRPL15, MRPL17, MRPL18, MRPL19, MRPL21, MRPL22, MRPL23, MRPL24, MRPL28, MRPL30, MRPL32, MRPL37, MRPL38, MRPL39, MRPL4, MRPL40, MRPL41, MRPL43, MRPL46, MRPL47, MRPL48, MRPL49, MRPL50, MRPL53, MRPL55, MRPL57, MRPL58, MRPL9, MRPS10, MRPS14, MRPS15, MRPS16, MRPS17, MRPS18B, MRPS2, MRPS22, MRPS23, MRPS24, MRPS25, MRPS26, MRPS27, MRPS28, MRPS31, MRPS33, MRPS34, MRPS35, MRPS6, MRPS7, MRPS9, MT-ATP6, MT-ATP8, MT-CO2, MT-CO3, MT-ND3, MTCH1, MTCH2, MTFP1, MTIF2, MTX1, MTX2, MTX3, MXRA7, MYH9, MYL12A, MYL6, NAP1L1, NAXE, NDUFA1, NDUFA10, NDUFA11, NDUFA12, NDUFA13, NDUFA2, NDUFA3, NDUFA5, NDUFA6, NDUFA7, NDUFA8, NDUFA9, NDUFAB1, NDUFAF1, NDUFAF2, NDUFAF3, NDUFAF4, NDUFB1, NDUFB10, NDUFB11, NDUFB2, NDUFB3, NDUFB4, NDUFB5, NDUFB6, NDUFB7, NDUFB8, NDUFB9, NDUFC2, NDUFS1, NDUFS2, NDUFS3, NDUFS4, NDUFS5, NDUFS6, NDUFS7, NDUFS8, NDUFV1, NDUFV2, NDUFV3, NFS1, NFU1, NIPSNAP1, NIPSNAP2, NIPSNAP3B, NLN, NME1-NME2, NME3, NNT, NONO, NOXRED1, NR3C2, NSRP1, NTPCR, NUBPL, OAT, OCIAD1, OCIAD2, OXA1L, OXCT1, P4HB, PAH, PAM16, PANK3, PARK7, PARL, PCMT1, PCYOX1, PDCD5, PDHA1, PDHB, PDHX, PDIA3, PDIA6, PDK3, PET100, PEX14, PF4, PFN1, PGAM5, PGK1, PGRMC1, PGRMC2, PHB1, PHB2, PIK3C2B, PITPNM1, PKM, PLGRKT, PNKD, POLDIP2, PPA2, PPIB, PPIF, PRDX2, PRDX3, PRDX4, PRDX5, PRKAR2A, PRKCSH, PRR4, PRRC2A, PSMC5, PTCD3, PTGES2, PTRH2, PURA, PWWP3B, QPCTL, RAB10, RAB11A, RAB14, RAB18, RAB1B, RAB21, RAB23, RAB2A, RAB2B, RAB35, RAB5A, RAB5B, RAB5C, RAB6A, RAB7A, RAB8A, RAB9A, RAC1, RALA, RALB, RAP1B, RCN1, RCN2, RDH13, RHOA, RHOG, RHOT1, RMDN1, RMDN3, RMND1, RPE65, RPL10A, RPL11, RPL12, RPL19, RPL22, RPL23A, RPL27, RPL27A, RPL31, RPL36, RPL7, RPLP0, RPLP1, RPLP2, RPN2, RPS12, RPS14, RPS18, RPS19, RPS25, RPS4X, RPS5, RRAS2, SALL2, SAMM50, SARS2, SART1, SCO1, SCO2, SCP2, SDHA, SDHAF1, SDHB, SDHC, SDHD, SDR39U1, SEC22B, SEC61B, SERBP1, SESTD1, SET, SFXN1, SFXN2, SFXN3, SFXN4, SFXN5, SHMT2, SKOR1, SLC25A1, SLC25A10, SLC25A11, SLC25A12, SLC25A13, SLC25A15, SLC25A19, SLC25A20, SLC25A21, SLC25A22, SLC25A24, SLC25A25, SLC25A3, SLC25A36, SLC25A4, SLC25A44, SLC25A5, SLC25A6, SLC30A9, SLC39A7, SLC9C2, SLIRP, SMIM20, SOD2, SPMIP4, SPRYD4, SPTBN2, SQOR, SRPRB, SSBP1, SSR1, SSR4, STMN1, STOML2, STX7, SUB1, SUCLA2, SUCLG1, SUCLG2, SUMO2, SYN2, SYNJ2BP-COX16, TACO1, TAGLN2, TAMM41, TBC1D19, TDRKH, TFAM, TIMCC, TIMM10, TIMM10B, TIMM13, TIMM17B, TIMM21, TIMM23, TIMM29, TIMM44, TIMM50, TIMM8A, TIMM8B, TIMM9, TIMMDC1, TMED10, TMED9, TMEM126A, TMEM126B, TMEM143, TMEM160, TMEM177, TMEM256, TMEM65, TMEM70, TMOD4, TMX1, TMX3, TOMM20, TOMM22, TOMM40, TOMM5, TOMM70, TOR1AIP1, TPI1, TPM3, TRAP1, TRIM4, TRIP13, TRMT10A, TRMT10C, TSPO, TTC19, TUBA1B, TUBB, TUBB4B, TUFM, TXN, TXN2, UBA52, UBE2N, UBR4, UQCC1, UQCC2, UQCC4, UQCR10, UQCRB, UQCRC1, UQCRC2, UQCRFS1, UQCRH, UQCRQ, UTS2, VAMP3, VAPA, VDAC1, VDAC2, VDAC3, VIM, VN1R2, YARS2, YBEY, YBX1, YME1L1, YWHAB, YWHAE, YWHAG, YWHAH, YWHAQ, YWHAZ, ZNF317
Column: supp_E17-03-0195v1_mc-E17-03-0195-s03.xlsx-ANT2vsANT1-Gene_symbol
Caption: Supplemental Materials

Paper: PMC5449148
